Paper: PMC3045956
Gene lists read by software from the paper's tables and supplementary files (Rummagene). Names were converted to human gene symbols, whatever the organism studied; row order is not kept.

Column: 1756-0500-4-36.nxml--Gene
Caption: ranking of the potential reference genes by GeNorm and Normfinder is given in Table **4**  Ranking of potential reference genes according to their expression stability by GeNorm and NormfinderWBC quartiles***RPL8HNRNPHGUSBSRPRGAPDHRSP19RPS5HPRTB2M
Genes (8): B2M GAPDH GUSB HPRT1 RPL8 RPS19 RPS5 SRPRA

Column: 1756-0500-4-36.nxml--GeNorm
Genes (6): B2M GAPDH GUSB HPRT1 RPS5 SRPRA

Column: 1756-0500-4-36.nxml--Normfinder; 1756-0500-4-36.nxml--Normfinder_1
Genes (7): B2M GAPDH GUSB HPRT1 RPL8 RPS5 SRPRA
